Paper: PMC5288594
Source: Rummagene, which extracts columns of genes from supplementary tables. Genes are given as human symbols even where the study used another organism, and not in the table's order.

Column: ctg201648x3.xls-ctg201648x3-Supplementary_Spreadsheet_2_Normalized_gene_values_for_183_genes_from_Lafferty-Whyte_et_al
Caption: Click here for additional data file
Genes (180): ABHD4, ACOT8, ACTN1, ADAM11, ADAMTS5, ADGRA3, ADGRL1, ADH5, AHNAK, AIP, ALDH5A1, ANKRD13B, ANLN, ANXA5, APLN, APOLD1, APOM, ARF4, ASAH1, ASB13, ATL2, ATP10D, ATP5F1D, ATP6V1D, B3GNT5, BCL7A, BIVM, BNC2, BRMS1, C1R, CALU, CAVIN3, CCIN, CCNL1, CDKN3, CEBPA, CHD7, CLK2, COL16A1, COL1A1, COL1A2, COTL1, CREB3, CRY2, CTSC, CXXC5, CYP2U1, DECR2, DNAAF5, DRG2, DUSP22, DYNC1H1, E2F1, EHD1, ENO2, FADS1, FAM241B, FAM50A, FBXO33, FGF2, FOXM1, FTL, FZD1, FZD2, GLI4, GMCL1, GNG12, GP1BB, GPRC5C, HDAC5, HERC5, HLA-A, HLA-F, IL1RAP, ITIH5, ITPR2, KCNIP3, KDELR2, KDELR3, KLHL24, LAMP2, LASP1, LEMD2, LONRF1, LRRC8B, LYPLA1, MAPK11, MARCKSL1, MDFI, MGAT1, MICB, MMP15, MT-ND2, MT-ND3, MTCH1, MXRA7, MYL6, NEXN, NIT1, NRM, NUDT14, OXTR, PCGF3, PDGFRB, PER2, PEX7, PIK3C2B, PLEKHG2, PNISR, POLA2, POLD3, PRKCA, PRKD1, PTP4A2, PTPN21, PTPRG, PTTG2, PXK, RAB5IF, RAB8B, RABAC1, REPIN1, RHOV, RNF44, S100A4, SAMD4A, SAP30L, SBDS, SEC24D, SEC61G, SELPLG, SIRT5, SLC16A9, SLC39A4, SLC4A7, SLC6A8, SLC8A1, SNX8, SOCS1, SPCS2, ST6GAL1, STAU2, STK17B, STK38, STX5, SULT4A1, SYTL2, TACC1, TBC1D16, TEAD3, TERT, TFB2M, TFDP2, TGOLN2, TK1, TM9SF4, TMEM127, TMEM263, TMEM45A, TMEM80, TMTC3, TOMM20, TOP1MT, TP53INP1, TP53TG3, TPM1, TPX2, TRAM2, TTC17, UBL3, WDHD1, ZFAND5, ZFP64, ZFP91, ZHX3, ZMYM2, ZNF195, ZNF414, ZNF641, ZNF692
